Paper: PMC6922004
Source: Rummagene, which extracts columns of genes from supplementary tables. Genes are given as human symbols even where the study used another organism, and not in the table's order.

Column: v1.xml-Table_1-Top_Three_Genes
Genes (13): MUTYH CSNK1G3 PLCG1 NOTCH4 SOCS5 SSBP1 CD6 APC GTF2H4 MCM3 PLA2G2D PPP3CA POLD2

Column: v1.xml-Table_1-Unnamed_4
Genes (11): CTLA4 FEN1 RPS6KA2 PIP4K2B PDGFRA CSNK2A2 UNG ANAPC11 IL21R GAS1 DDB2

Column: v1.xml-Table_1-Unnamed_5
Genes (9): CLDN6 IFNA21 APEX1 POLD3 FZD1 IMPA2 TGFBR1 FGF7 CSNK1D

Column: v1.xml-Table_2-Top_Three_Genes
Genes (10): SOCS5 MCM3 CD6 NOTCH4 PPP3CA CSNK1G3 RPS6KA2 PLA2G2D POLD2 PLCG1

Column: v1.xml-Table_2-Unnamed_4
Genes (9): SSBP1 GAS1 PIP4K2B APC IL21R ANAPC11 CTLA4 PPP3CA GTF2H4

Column: v1.xml-Table_2-Unnamed_5
Genes (8): RPS6KA2 CSNK2A2 BTRC IMPA2 CLDN6 POLD3 IFNA21 DDB2

Column: v1.xml-Table_3-Top_Three_Genes
Genes (12): NOTCH4 CD6 RPS6KA2 SOCS5 SSBP1 CSNK1G3 PLCG1 PPP3CA GTF2H4 APC PLA2G2D MCM3

Column: v1.xml-Table_3-Unnamed_4
Genes (9): POLD2 PPP3CA GAS1 PIP4K2B RPS6KA2 DDB2 CTLA4 IL21R ANAPC11

Column: v1.xml-Table_3-Unnamed_5
Genes (8): POLD3 CSNK2A2 CLDN6 POLD2 BTRC IMPA2 PDGFRA IFNA21
